Paper: PMC9459289
Source: Rummagene, which extracts columns of genes from supplementary tables. Genes are given as human symbols even where the study used another organism, and not in the table's order.

Column: CAS-113-3002-s011.docx-0-Variables
Caption: DDX55 displayed the highest prognostic value for RFS and OS of HCC patients (Table **S4**)  Table S4  Click here for additional data file
Genes (39): DDX1, DDX10, DDX11, DDX17, DDX18, DDX19A, DDX19B, DDX20, DDX21, DDX23, DDX24, DDX25, DDX27, DDX28, DDX31, DDX39A, DDX39B, DDX3X, DDX3Y, DDX4, DDX41, DDX42, DDX43, DDX46, DDX47, DDX49, DDX5, DDX50, DDX51, DDX52, DDX53, DDX54, DDX55, DDX56, DDX59, DDX6, DDX60, DDX60L, RIGI
